Paper: PMC12069304
Source: Rummagene, which extracts columns of genes from supplementary tables. Genes are given as human symbols even where the study used another organism, and not in the table's order.

Column: Table_1.docx-1-PAF_in_EEG_lobes_1; Table_1.docx-2-PSD_in_EEG_lobes_1
Genes (10): C3 C4A CD1A CD4 F3 F7 F8 PROZ SLC10A4 SLC25A5
